Paper: PMC11199974
Gene lists read by software from the paper's tables and supplementary files (Rummagene). Names were converted to human gene symbols, whatever the organism studied; row order is not kept.

Column: ADVS-11-2308522-s002.pdf-1-Unnamed_0
Genes (27): CNNM4, CD47, LRP1, SLC3A2, RAE1, CD46, PTGFRN, ITPR2, L1CAM, ITGB1, ALCAM, CD109, EGFR, CTSD, ANO6, ITGAV, ITGA3, BST2, CSPG4, DSG2, COLGALT1, BSG, MCAM, IGF2R, CD44, ITGA1, NPTN

Column: ADVS-11-2308522-s002.pdf-2-ITGA5
Genes (50): FUBP3, KIF5B, PLOD2, ATAD1, EDC4, TRIM28, MET, ICAM1, RTN4, ROBO1, SMARCC2, MACF1, ITGB5, CAPNS1, TTC1, SUN1, SIN3A, HCFC1, RNF149, USO1, HUWE1, UBAP2L, RPRD2, M6PR, TPP2, CKAP5, TMED9, SPTAN1, KHSRP, NUMA1, ITGA6, NUP98, ERMP1, SQSTM1, ITGA2, PLXNB2, NUP160, DAG1, INSR, PRPF6, CTSC, RNF213, PLXND1, CDH2, CAPN2, MYOF, PIEZO1, SUSD2, PRPF8, PPA1

Column: ADVS-11-2308522-s002.pdf-3-UTRN
Genes (50): TPR, SRP54, RBM4, SEC24D, BAG6, ABCC1, ACSL5, EIF3M, SLC29A1, ALDH5A1, ACAA2, ERGIC2, KPNA1, STEAP4, DCTN2, EIF6, PTPRJ, DGAT1, MIA3, TRIM33, CTNND1, OCIAD1, PHKB, ELOC, LACTB2, SACM1L, GNE, VPS13C, SEPTIN9, PVR, AXL, CD55, ACTR2, NUP155, FAM234A, SCARB1, PODXL, ANKRD17, ALPP, CUL4B, SLC27A4, CD151, TBL2, RNPEP, GGCX, FXR2, GOLGB1, CSDE1, MTREX, ENG

Column: ADVS-11-2308522-s002.pdf-4-NOMO2
Genes (50): MTOR, SLC7A5, GPRC5A, TOMM40, UNC45A, MYCBP2, TMED10, PIGK, BANF1, NCAPD2, CNOT1, MKI67, ATP2B4, RPL21, PPP2R5D, ATL3, GANAB, CLN3, PDS5A, TDO2, ECPAS, CLASP1, RTRAF, HDAC2, PSMD12, SKIC3, ARAF, THEM6, RAP2C, CYP51A1, NUP85, MARCHF5, DNAJC13, IFITM3, FASTKD4, BLVRB, GTF3C4, SEC23IP, HPCAL1, CYB5B, FKBP8, EPPK1, SENP3, FBXO2, DLST, NDC1, SLC1A4, NUP54, NUP188, MTCH2

Column: ADVS-11-2308522-s002.pdf-5-XPO5
Genes (50): TRMU, CDC27, TMEM214, HM13, IFIT5, PAICS, MGST3, FANCI, ARF6, IPO11, GBF1, ADAR, SEC24C, HAT1, FDFT1, TMEM209, MUC1, EIF3L, CD81, THOC6, NUP205, ACLY, EIF3K, MFSD12, SQLE, BUB3, ANAPC7, GET4, PLPP2, SLC5A3, NUP88, UBAC2, DHX15, CNOT9, TFG, NOL9, SEC63, SLC4A7, API5, IPO5, NCBP1, WNK1, HDAC1, RPS6KA3, ARF5, HNRNPR, GLO1, PPID, RIC8A, DNAJC7

Column: ADVS-11-2308522-s002.pdf-6-OGDH
Genes (50): LAS1L, OSBPL10, ZFR, SLC5A6, ABCG2, TMEM43, SF3B3, SEC13, PLIN3, NUP58, GOLGA2, POLE, RIF1, CCAR1, SLC30A1, CBR1, SNRNP200, PSME3, ISCU, B2M, AKAP8L, SLC7A11, NUP62, ITPR3, PARN, KIF4A, WDR77, NDUFB6, IPO8, PRMT1, STUB1, MACROH2A1, ARFGEF2, GPD2, HERC2, GEMIN4, NUP107, TBC1D2, HTATIP2, SF3A1, SDCBP, HMOX2, SLC4A2, SLC38A1, HEATR1, RICTOR, ZNF207, BUD31, NDUFV1, POLE2

Column: ADVS-11-2308522-s002.pdf-7-UBE4A
Genes (50): EIF3H, SLC16A6, KIF14, FAF1, SMARCA4, HAUS6, EXOC7, HERC1, LRRFIP1, MRPL47, NUP50, SMG8, NOP2, TANC1, PRMT5, TMEM201, ARMC6, TRA2B, TES, LTN1, CHD1, NRBP1, RDH10, SYNJ2BP, MCMBP, NPR1, NDUFB8, FANCD2, HPRT1, SURF6, TBL3, ATM, COPS2, MALT1, LRRC8D, PGLS, TPCN1, SMCHD1, SUZ12, DYNC1I2, ZC3H18, TBL1XR1, HBA1, EXOC3, ANAPC5, PTPN23, LRRC8A, BUB1B, PDCD11, CSNK2A2

Column: ADVS-11-2308522-s002.pdf-8-PYCR2
Genes (49): PDCD4, RANBP6, TARBP1, POLR2A, ABHD12, PES1, SLCO4A1, SLC25A19, SLC6A6, BAG5, RIOK2, PGP, FLVCR1, ABCD1, PPP6R3, ATP6V0D1, CIP2A, SEPTIN7, PFKFB2, PSMD4, MRPS9, TMEM70, ABCC3, GORASP2, ASCC3, PTRH2, PIK3C3, DRG2, COPS4, TXLNA, EIF2A, SLC12A3, TFCP2, AGK, NIPBL, ANKLE2, NEDD4, ATP6V0A1, ANKHD1, STK24, PRKAR1A, KIFC3, KRTAP11-1, ADCY9, TARS2, POLR2B, MCM3AP, SEH1L, COQ8A

Column: ADVS-11-2308522-s002.pdf-9-SLC19A1
Genes (50): VTA1, RCC1, LSS, TOMM34, SPCS2, PTGR1, FASTKD5, CMPK1, MSH3, LACTB, AMPD2, CARM1, SLC46A1, ACTR1B, STK3, GNPAT, HDHD5, MRPL37, RACGAP1, TAP2, POLRMT, TEX10, RAB35, NAA50, VAC14, CHERP, NCAPD3, NHERF2, ACOT8, PREP, HERC5, IMPDH1, UBE4B, WRNIP1, DHRS7B, TRMT1L, MFN1, BMS1, GSDME, PMVK, THOC5, SYAP1, MRPL15, UBR5, HGS, SRPK1, UBTF, SERPINB6, PREB, FNDC3B

Column: ADVS-11-2308522-s002.pdf-10-EIF3I
Genes (14): ANXA11, MSMO1, ABHD16A, PTPRA, FAM3C, SLC6A9, TOP2A, SLC1A3, SLC31A1, SPAG5, DYNC1LI1, HNRNPUL2, OGT, CELF1
